Paper: PMC7351491
Gene lists read by software from the paper's tables and supplementary files (Rummagene). Names were converted to human gene symbols, whatever the organism studied; row order is not kept.

Column: elife-55549-fig1-data1.xlsx-heel_bone_mineral_density_topGW-MMnet_GENE
Caption: circle (node), and the genes that are GWAS hits (See also Table 1 and **Figure 1—source data 1**)  MMnet GWAS hits and their association with heel bone mineral density
Genes (20): CDK2AP1, CLIC4, CLIC5, DEPTOR, DOT1L, DST, EML1, FLI1, HIVEP3, IDUA, IGF2BP2, JUP, MMP9, MS4A6A, NIBAN2, RASSF8, SPATA13, SPP1, TMBIM1, TMEM26

Column: elife-55549-fig1-data1.xlsx-heel_bone_mineral_density_topGW-GWAS_mapped_genes; elife-55549-fig1-data1.xlsx-heel_bone_mineral_density_topGW-GENE_ID
Caption: circle (node), and the genes that are GWAS hits (See also Table 1 and **Figure 1—source data 1**)  MMnet GWAS hits and their association with heel bone mineral density
Genes (11): CDK2AP1, CLIC5, DEPTOR, DOT1L, DST, EML1, IGF2BP2, JUP, MS4A6A, NIBAN2, RASSF8

Column: elife-55549-fig1-data1.xlsx-heel_bone_mineral_density_topGW-DOWNSTREAM_GENE_ID
Caption: circle (node), and the genes that are GWAS hits (See also Table 1 and **Figure 1—source data 1**)  MMnet GWAS hits and their association with heel bone mineral density
Genes (7): FGFRL1, HIVEP3, KCNJ1, MMP9, RUNX3, SPP1, TMEM26

Column: elife-55549-supp1.xlsx-Sheet1-Unnamed_1
Caption: List of primers used
Genes (14): APPL2, ATP8B2, BCAT1, DCSTAMP, DEPTOR, DOT1L, EGFR, EML1, EPS15, IGSF8, PIK3CB, RNF125, SLC1A4, SLC40A1

Column: elife-55549-fig5-data1.xlsx-all_genes-Gene
Caption: 178 annotated MMnet genes. The following criteria were used as a stepwise prioritisation filter (**Figure 5—source data 1**)  Prioritisation pipeline to identify a novel and tractable MMnet gene
Genes (172): ACAP1, ACOD1, ADCY7, ALCAM, ANKRD34C, AP1S3, APPL2, ASAP2, ATP1A3, ATP8B2, BCAR3, BCAT1, BCL6B, BEND6, BTBD19, C1QC, CARS1, CCND2, CCR1, CD163, CD4, CD9, CDK2AP1, CDR2, CLDN4, CLIC2, CLIC4, CLIC5, CORO1A, CPM, CTSC, CTSK, CYP2J2, DCSTAMP, DEPTOR, DHRS9, DMD, DNAJC18, DOK5, DOT1L, DST, DUSP2, DUSP8, EFR3B, EGFR, EML1, EPS15, ERC2, F3, FABP4, FADS1, FAM20C, FCGRT, FCHSD2, FCMR, FGR, FHOD1, FLI1, FLNA, FLT1, FN1, FOXP4, GALNT6, GGTA1, HACD4, HIVEP3, HK3, HMGN3, HPSE, HR, HSPA4L, HSPH1, HTR2B, IDUA, IFRD2, IGF2BP2, IGSF8, IL1RN, IQGAP2, ITGAX, ITPR3, JUP, KCNN4, KDELR3, LAT2, LIPG, LPCAT2, LRRK2, MALT1, MANBA, MAP7, MAPKAPK3, MCTP2, MET, MMP9, MPZL3, MRC1, MS4A6A, MYO1D, MYOF, NCR2, NIBAN2, NKAIN1, NOCT, NPL, NXPE1, OARD1, OCSTAMP, OLR1, OSBPL11, P2RX7, PDGFC, PFKP, PIGT, PIK3CB, PIK3IP1, PLCD1, PNRC2, PSD3, PSD4, RAB27A, RAB7B, RAI14, RASSF8, RDH10, REEP4, RGL1, RNF125, RNF141, SELENOP, SERPINB2, SFRP5, SLAMF6, SLC13A1, SLC16A3, SLC1A4, SLC1A5, SLC22A23, SLC26A11, SLC2A1, SLC2A6, SLC39A10, SLC40A1, SLC44A2, SLC52A3, SLC7A1, SLCO4A1, SPART, SPATA13, SPN, SPP1, STK36, TBC1D4, TGFB1I1, TGM2, THEM6, TLR7, TMBIM1, TMEM26, TNS1, TRIM55, TSPAN13, TSPAN7, UGCG, ULK2, USP31, VOPP1, WDR26, WDR62, WFS1, ZBTB33, ZNF334

Column: elife-55549-fig5-data1.xlsx-Criteria_1-EXPRESSION_IN_HUMAN_OSTEOCLASTS_IS_100_READS_reference_in_house_RNA_sequencing_on_human_primary_osteoclasts_from_PBMCs
Caption: 178 annotated MMnet genes. The following criteria were used as a stepwise prioritisation filter (**Figure 5—source data 1**)  Prioritisation pipeline to identify a novel and tractable MMnet gene
Genes (130): ABCA1, ACAP1, ADCY7, ALCAM, AP1S3, APPL2, ASAP2, ATP8B2, BCAT1, BTBD19, C1QC, CARS1, CCR1, CD163, CD4, CD9, CDK2AP1, CDR2, CLIC2, CLIC4, CORO1A, CPM, CTSC, CTSK, DCSTAMP, DEPTOR, DHRS9, DNAJC18, DOT1L, DUSP2, EFR3B, EGFR, EML1, EPS15, F3, FADS1, FAM20C, FCGRT, FCHSD2, FGR, FHOD1, FLI1, FLNA, FLT1, FN1, FOXP4, GALNT6, HACD4, HIVEP3, HK3, HMGN3, HPSE, HSPH1, IDUA, IFRD2, IGF2BP2, IGSF8, IL1RN, IQGAP2, ITGAX, JUP, KCNN4, LAT2, LPCAT2, LRRK2, MALT1, MANBA, MAP7, MAPKAPK3, MET, MMP9, MPZL3, MRC1, MS4A6A, MYO1D, MYOF, NIBAN2, NPL, OARD1, OCSTAMP, OLR1, OSBPL11, P2RX7, PDGFC, PFKP, PIGT, PIK3CB, PIK3IP1, PLCD1, PNRC2, PSD3, PSD4, RAB27A, RAB7B, RAI14, RDH10, REEP4, RGL1, RNF125, RNF141, SELENOP, SERPINB2, SLAMF6, SLC16A3, SLC1A4, SLC1A5, SLC22A23, SLC26A11, SLC2A6, SLC39A10, SLC40A1, SLC44A2, SLC7A1, SLCO4A1, SPART, SPN, SPP1, STK36, TGM2, THEM6, TMBIM1, TNS1, TSPAN13, UGCG, ULK2, USP31, VOPP1, WDR26, WFS1, ZBTB33

Column: elife-55549-fig5-data1.xlsx-Criteria_2-GENE_EXPRESSION_IN_MOUSE_MACROPHAGES_reference_in_house_RNA_sequencing_on_murine_bone_marrow_derived_primary_macrophages
Caption: 178 annotated MMnet genes. The following criteria were used as a stepwise prioritisation filter (**Figure 5—source data 1**)  Prioritisation pipeline to identify a novel and tractable MMnet gene
Genes (106): ABCA1, ACAP1, ADCY7, ALCAM, AP1S3, APPL2, ATP8B2, BCAT1, BTBD19, C1QC, CARS1, CCR1, CD163, CD9, CDK2AP1, CDR2, CLIC4, CORO1A, CTSC, CTSK, DCSTAMP, DEPTOR, DHRS9, DNAJC18, DOT1L, DUSP2, EGFR, EML1, EPS15, FADS1, FAM20C, FCGRT, FGR, FHOD1, FLI1, FLNA, FN1, FOXP4, GALNT6, HK3, HMGN3, HPSE, HSPH1, IDUA, IFRD2, IGF2BP2, IGSF8, IL1RN, IQGAP2, ITGAX, JUP, KCNN4, LAT2, LPCAT2, MALT1, MANBA, MAP7, MAPKAPK3, MMP9, MS4A6A, MYO1D, MYOF, NIBAN2, NPL, OCSTAMP, OSBPL11, P2RX7, PFKP, PIGT, PIK3CB, PIK3IP1, PNRC2, PSD4, RAB7B, RAI14, RDH10, REEP4, RGL1, RNF125, RNF141, SELENOP, SERPINB2, SLC16A3, SLC1A4, SLC1A5, SLC26A11, SLC2A6, SLC39A10, SLC40A1, SLC44A2, SLC7A1, SLCO4A1, SPART, SPN, SPP1, TGM2, TMBIM1, TNS1, TSPAN13, UGCG, ULK2, USP31, VOPP1, WDR26, WFS1, ZBTB33

Column: elife-55549-fig5-data1.xlsx-Criteria_3-GENE_FUNCTION_IN_OSTEOCLASTOGENESIS_IS_UNKNOWN_reference_publications_in_pubmed_accessed_in_December_2017
Caption: 178 annotated MMnet genes. The following criteria were used as a stepwise prioritisation filter (**Figure 5—source data 1**)  Prioritisation pipeline to identify a novel and tractable MMnet gene
Genes (87): ABCA1, ACAP1, ADCY7, ALCAM, AP1S3, APPL2, ATP8B2, BCAT1, BTBD19, C1QC, CARS1, CD163, CDK2AP1, CDR2, CLIC4, CORO1A, CTSC, DEPTOR, DHRS9, DNAJC18, DOT1L, DUSP2, EGFR, EML1, EPS15, FADS1, FAM20C, FCGRT, FGR, FHOD1, FLI1, FOXP4, GALNT6, HK3, HMGN3, HPSE, HSPH1, IFRD2, IGF2BP2, IGSF8, IQGAP2, JUP, LAT2, LPCAT2, MANBA, MAP7, MAPKAPK3, MS4A6A, MYO1D, MYOF, NIBAN2, NPL, OSBPL11, PFKP, PIGT, PIK3IP1, PNRC2, PSD4, RAB7B, RAI14, RDH10, REEP4, RGL1, RNF125, RNF141, SELENOP, SERPINB2, SLC16A3, SLC1A4, SLC1A5, SLC26A11, SLC2A6, SLC39A10, SLC40A1, SLC44A2, SLC7A1, SLCO4A1, SPART, TGM2, TMBIM1, TNS1, ULK2, USP31, VOPP1, WDR26, WFS1, ZBTB33

Column: elife-55549-fig5-data1.xlsx-Criteria_4-MOUSE_MODEL_IS_AVAILABLE_reference_International_Mouse_Strain_Resource
Caption: 178 annotated MMnet genes. The following criteria were used as a stepwise prioritisation filter (**Figure 5—source data 1**)  Prioritisation pipeline to identify a novel and tractable MMnet gene
Genes (63): ABCA1, ACAP1, ALCAM, APPL2, ATP8B2, BCAT1, C1QC, CD163, CDR2, CORO1A, CTSC, DEPTOR, DHRS9, DNAJC18, DOT1L, DUSP2, EGFR, EML1, EPS15, FADS1, FAM20C, FCGRT, FGR, FLI1, FOXP4, HK3, HPSE, HSPH1, IGF2BP2, IGSF8, IQGAP2, JUP, LAT2, LPCAT2, MANBA, MAPKAPK3, MYO1D, MYOF, NPL, OSBPL11, PNRC2, PSD4, RAI14, RDH10, RGL1, RNF125, SELENOP, SERPINB2, SLC16A3, SLC1A4, SLC26A11, SLC2A6, SLC39A10, SLC40A1, SPART, TGM2, TMBIM1, TNS1, ULK2, USP31, VOPP1, WDR26, ZBTB33

Column: elife-55549-fig5-data1.xlsx-Criteria_5-STRENGTH_OF_TRANS-REGULATION_BY_TREM2_R2_0_1_reference_in_house_eQTL_mapping
Caption: 178 annotated MMnet genes. The following criteria were used as a stepwise prioritisation filter (**Figure 5—source data 1**)  Prioritisation pipeline to identify a novel and tractable MMnet gene
Genes (47): ACAP1, APPL2, ATP8B2, BCAT1, C1QC, CD163, CDR2, CORO1A, CTSC, DEPTOR, DHRS9, DUSP2, EPS15, FAM20C, FCGRT, FGR, FLI1, FOXP4, HK3, HPSE, HSPH1, IGF2BP2, IGSF8, IQGAP2, JUP, LAT2, LPCAT2, MAPKAPK3, MYO1D, MYOF, NPL, OSBPL11, PNRC2, RAI14, RDH10, RGL1, RNF125, SELENOP, SERPINB2, SLC16A3, SLC1A4, SLC40A1, TGM2, TMBIM1, ULK2, USP31, WDR26

Column: elife-55549-fig5-data1.xlsx-Criteria_6-THE_GENE_IS_A_EXPRESSED_IN_THE_PLASMA_MEMBRANE
Caption: 178 annotated MMnet genes. The following criteria were used as a stepwise prioritisation filter (**Figure 5—source data 1**)  Prioritisation pipeline to identify a novel and tractable MMnet gene
Genes (13): APPL2, ATP8B2, CD163, EPS15, FCGRT, FGR, IGSF8, IQGAP2, LAT2, MYOF, SLC16A3, SLC1A4, SLC40A1

Column: elife-55549-fig5-data1.xlsx-Candidate_genes-CANDIDATE_GENES_after_excluding_OBCD_genes_and_lines_showing_no_abnormal_bone_phenotype_on_IMPC_https_www_mousephenotype_org
Caption: 178 annotated MMnet genes. The following criteria were used as a stepwise prioritisation filter (**Figure 5—source data 1**)  Prioritisation pipeline to identify a novel and tractable MMnet gene
Genes (5): FCGRT, FGR, LAT2, MYOF, SLC40A1
